Paper: PMC13802578
Gene lists read by software from the paper's tables and supplementary files (Rummagene). Names were converted to human gene symbols, whatever the organism studied; row order is not kept.

Column: v1.xml-Table_1-symbol
Genes (59): ADAM8 ADGRG1 ADM2 ANGPTL4 BMP4 C3 CCDC80 CD24 CDC50B CLDN4 CLU COL5A2 CXCL8 EDN1 EGLN3 EPAS1 EREG FSTL1 GDF15 HIF1A HKDC1 HSPG2 IGFBP4 IL18 IL6 ITGA2 ITGB2 LDHA LOX MCAM MET MMP17 MUC1 MYC NDRG1 NID2 NOS3 NPR1 PDK1 PFKFB4 PGK1 PKN1 PPL PTK2B RAC2 RBM47 SCNN1A SERPINA1 SFRP1 SLPI SNAI2 SPHK2 SPINT1 THBS1 TNC TNFSF10 TYMP WIPF1 WNT5B
